Paper: PMC11495197
Source: Rummagene, which extracts columns of genes from supplementary tables. Genes are given as human symbols even where the study used another organism, and not in the table's order.

Column: physrev.00040.2023.nxml-Table_5-Gene
Genes (10): COQ2 COQ4 COQ5 COQ6 COQ7 COQ8A COQ8B COQ9 PDSS1 PDSS2
